Paper: PMC3912902
Gene lists read by software from the paper's tables and supplementary files (Rummagene). Names were converted to human gene symbols, whatever the organism studied; row order is not kept.

Column: nmo0025-0733.pdf-4-Unnamed_0
Genes (5): CCL2, IL10, IL17A, IL6, TNF
